Paper: PMC5551702
Gene lists read by software from the paper's tables and supplementary files (Rummagene). Names were converted to human gene symbols, whatever the organism studied; row order is not kept.

Column: JCB_201609096_TableS1.xlsx-Sheet1-siRNA_name
Caption: Table S1 (Excel file)
Genes (29): ADAMTSL2 ASPH BTG3 CA5A CHUK CLN3 COX7B CSF3 FNTA FNTB GALNT15 GANAB GPR141 GPR31 GRM1 GSTA3 ICMT IGFL4 IKBKE KAT5 LDHA LTB PDE6D PTGR1 SELENOS SLF2 SNX14 SYNJ2 THBS2

Column: JCB_201609096_TableS1.xlsx-Sheet1-Unnamed_7
Caption: Table S1 (Excel file)
Genes (17): ADAMTSL2 BTG3 CA5A COX7B FNTA GALNT15 GANAB GPR141 GPR31 GSTA3 ICMT KAT5 LTB PDE6D RCE1 SELENOS THBS2

Column: JCB_201609096_TableS1.xlsx-Sheet2-Table_S1_Quantification_of_GFP-KRAS4B_G12V_siRNA-induced_mislocalization_from_the_PM
Caption: Table S1 (Excel file)
Genes (16): ADAMTSL2 BTG3 CA5A COX7B FNTA GALNT15 GANAB GPR141 GPR31 GSTA3 ICMT KAT5 LTB RCE1 SELENOS THBS2
